Source: Rummagene, which extracts columns of genes from supplementary tables. Genes are given as human symbols even where the study used another organism, and not in the table's order.

Genes (64): ACAN, ADAMTS17, ADAMTSL3, BCKDHB, BMP6, C17orf67, CFAP65, CNBD2, CRADD, DEF6, DNAJC27, DNM3, DNMT3A, DYM, EFEMP1, EIF4E2, EPB41L2, ESR1, FBXW11, FGF18, FNDC3B, GDF5, GH2, GHSR, HHIP, HMGA1, IGF2BP2, ILRUN, INPP5E, ITGB8, ITPR3, KIF1A, L3MBTL3, LCORL, LOXL1, LYPLAL1, NACA2, NHEJ1, NPPC, NPR3, NUCLEOLIN, PAPPA, PLAG1, PML, POLR1F, PPIF, PTCH1, QSOX2, RFLNA, RREB1, SBNO1, SDR16C5, SLC30A10, SNF8, SOCS2, STRADA, TARS1, TENT5A, TGFB2, TRPC4AP, TTLL4, ZMIZ1, ZNF367, ZNF652
Column: v1.xml-Table_1-Nearest_gene

Paper: PMC3593158
